Source: Rummagene, which extracts columns of genes from supplementary tables. Genes are given as human symbols even where the study used another organism, and not in the table's order.

Genes (67): AARS1 ALDH18A1 ANGEL2 API5 APOB ARHGEF1 BAZ2A BOP1 CAND1 CARS1 CC2D1B CCAR1 CFAP20 DDX19A DDX19B DHX8 DNAJB12 DNAJC17 DNMT3B EIF5A2 ERP29 FNDC3B GIGYF2 GNL1 GPATCH1 IFIT2 IFIT3 IGF2BP3 IMMT IREB2 LASP1 LUC7L METTL1 MKRN2 MRPL1 MTCL1 NME1 NOC4L OAS2 PAIP2 PHAX PHF5A PPWD1 PRPF39 PTCD1 RBM46 RBM4B RPL26 RRAGD SCAF8 SHFL SMAD2 SUPV3L1 TBL3 TFIP11 TFRC TRA2A TSN UBA52 UBAP2L UTP14C WARS2 XPO1 XPO5 ZC3H6 ZNF768 ZYX
Column: mmc1.docx-4-Name

Genes (19): BAG6 CUBN DDIT4 DDX28 DNAAF19 FAM187A FBF1 FLNA FOXD1 HSPA1A KRT16 MICOS10-NBL1 PHOSPHO1 POMC RGL2 RPL36A-HNRNPH2 SPEF2 TIGD5 TRAPPC5
Column: mmc1.docx-5-Name

Paper: PMC12225895
